Paper: PMC11554301
Gene lists read by software from the paper's tables and supplementary files (Rummagene). Names were converted to human gene symbols, whatever the organism studied; row order is not kept.

Column: elife-96470-supp1.docx-0-Marker
Genes (6): CD19, CD4, CD44, CD8A, PTPRC, SELL
